Paper: PMC10733829
Gene lists read by software from the paper's tables and supplementary files (Rummagene). Names were converted to human gene symbols, whatever the organism studied; row order is not kept.

Column: main.nxml--Gene
Caption: be a PR-independent risk factor for atherosclerosis.25 We selected the 10 remaining variants in **Table 1**  GWAS of PPR and genetic score of general PRPEAR1PTPRCGCSAMLSERPINE2RNPEPL1ARHGEF3KALRNSNX2HLA-BHABP4SVEP1∗GRK5IRAG1RHOFSLC8A3PLEKHO2USP7PLCG2P2RX1GP6
Genes (19): ARHGEF3, GCSAML, GP6, GRK5, HABP4, HLA-B, IRAG1, KALRN, P2RX1, PEAR1, PLCG2, PLEKHO2, PTPRC, RHOF, RNPEPL1, SERPINE2, SLC8A3, SNX2, USP7

Column: BLOOD_BLD-2023-021100-mmc1.xlsx-Supplemental_Table_3-Gene
Caption: Supplemental Tables
Genes (20): ARHGEF3, GCSAML, GP6, GRK5, HABP4, HLA-B, IRAG1, KALRN, P2RX1, PEAR1, PLCG2, PLEKHO2, PTPRC, RHOF, RNPEPL1, SERPINE2, SLC8A3, SNX2, SVEP1, USP7
